Paper: PMC11056376
Gene lists read by software from the paper's tables and supplementary files (Rummagene). Names were converted to human gene symbols, whatever the organism studied; row order is not kept.

Column: 41598_2024_60088_MOESM1_ESM.pdf-0-Sample
Genes (18): HTR1E PSMD1 RPS13 RPS15 RPS16 RPS17 RPS18 RPS19 RPS20 RPS21 RPS23 RPS24 RPS25 RPS26 RPS27 RPS28 RPS29 RPS5
